Paper: PMC4587745
Gene lists read by software from the paper's tables and supplementary files (Rummagene). Names were converted to human gene symbols, whatever the organism studied; row order is not kept.

Column: pone.0139307.s011.docx-0-Gene_Symbol
Caption: own comparisons, we find very few overlapping genes, and some in the opposite direction (**S5 Table**)  Genes upregulated during differentiation of hMSC not significant from UV.Genes upregulated during differentiation of hMSC (reviewed in [53]) can be found minimally in some UV comparisons, but not reliably upregulated. Fold changes are reported along with their p-values. In instances where we found multiple listings for the same gene, all the fold changes and p-values are given.(DOCX)  Click here for additional data file
Genes (5): ADAMTS5, CRYAB, ID4, NEGR1, SOCS2
